Source: Rummagene, which extracts columns of genes from supplementary tables. Genes are given as human symbols even where the study used another organism, and not in the table's order.

Genes (11): APC, CYFIP1, DLG5, FARP1, MAP4K4, MARK3, NCKAP1, PAK4, PHACTR4, RDX, ROBO1
Column: v1.xml-Table_1-Gene_symbol

Paper: PMC13755696
